Paper: PMC6050266
Gene lists read by software from the paper's tables and supplementary files (Rummagene). Names were converted to human gene symbols, whatever the organism studied; row order is not kept.

Column: 41598_2018_28986_MOESM2_ESM.xls-supp_table_diffExpression-Gene
Caption: variability but statistically different median gene expression (p < 0.01) Fig. 6A; Supplementary Table **2**  Supplementary Table 2
Genes (33): FAM20C, RPS4X, PQBP1, HAGH, GLTPD2, CPPED1, ATP5MK, H2AC6, LOC728392, RAB1B, SIAH2, SLC38A12, TOMM7, GSDMD, SREBF1, MTIF3, UBXN11, ITGAL, GADD45B, RPL32, H1-2, DNASE2, ATF4, RAB4B, MFF, PRDX2, NDUFC1, SGMS2, AMDHD2, PIM3, NCF1, RPS14, LMNB1

Column: 41598_2018_28986_MOESM1_ESM.xls-supp_table_disregulated-Gene
Caption: 5A. Given our limited sample size, we implemented a nonparametric statistical framework to test: **1**  Supplementary Table 1
Genes (74): CDKN1B, BBC3, SIRAL2, KIFC2, HK3, S1PR4, NDUFAF3, VBP1, KTN1, NEU4, RP2, GASK1B, RPS20, NCBP1, REL, ETV3, COASY, MAD2L2, PNKD, NIBAN2, MYD88, LPXN, SHARPIN, RPS16, METTL22, GZF1, LAP3, CHMP1B, FBXW5, CCNC, CIMAP1B, TIMP2, WDR13, TOP1, MFSD11, SPNS1, RRM2B, S100A4, BSCL2, FNIP1, RNF138, PFDN1, PDHB, HLA-DQB1, ZDHHC12, PICALM, RAB12, ABHD17A, HSPA1B, CLIP4, SNRNP70, CDK2AP2, BCL2A1, GDI1, LUC7L3, DUSP7, TUBB6, ZDHHC5, RHBDF2, CDC42SE1, LDLR, TNF, DENND6A, BAD, MICU1, FAAP100, OAF, CPSF1, IER5L, BAZ2B, PLXND1, DYNLT4, PF4V1, EIF4EBP1
